Gene lists read by software from the paper's tables and supplementary files (Rummagene). Names were converted to human gene symbols, whatever the organism studied; row order is not kept.

Genes (5): COL1A1, COMP, GAPDH, SMN1, TNC
Column: 13287_2025_Article_4760.nxml-Table_1-Targets

Paper: PMC12619155
